Source: Rummagene, which extracts columns of genes from supplementary tables. Genes are given as human symbols even where the study used another organism, and not in the table's order.

Genes (6): CD69, VEGFA, TLR1, MRC1, MSR1, CD86
Column: 41598_2023_Article_32158.nxml--Monoclonal_antibody
Caption: In order to detect secreted VEGF and IL-**1**  Reagents used for flow cytometry validationCD86CD69CD206TLR1iNOSCD204VEGFIL-12/IL-23 p40eBioscience™ Fixable Viability DyeViability Dye

Paper: PMC10061362
